Paper: PMC12668534
Source: Rummagene, which extracts columns of genes from supplementary tables. Genes are given as human symbols even where the study used another organism, and not in the table's order.

Column: pone.0337465.s005.pdf-0-Disease_genes
Genes (24): ABCB1, AKT1, ALOX5, AMY2A, ATM, BIRC5, BMP2, CASP3, CYCS, CYP1B1, GATA3, JUN, LMNB1, MMP2, NOS3, PIK3CG, PIM1, PNLIP, SIRT1, SLC2A2, SP1, TOP1, TOP2A, TYR

Column: pone.0337465.s005.pdf-1-EIF2AK3
Genes (27): ADSL, AHCY, AHR, CASP3, CCR3, CDK1, COMT, CYP1B1, DHODH, DNMT1, DPYD, FOS, HMGB1, MAPK8, MPO, NR0B1, NR1I2, NR5A1, PARG, PROCR, RPS6KA3, SERPINE1, TYR, UGT1A10, UGT1A7, UGT1A8, UGT1A9

Column: pone.0337465.s005.pdf-2-IKBKB
Genes (27): AKR1C3, ALDH2, CASP3, CASP9, CCND1, CYCS, CYP1A1, CYP2A6, DHFR, EGFR, G6PD, GSR, HSPA4, IL2, LCK, MPO, P4HB, PARP1, SREBF1, STAT3, STAT5A, STAT6, TYR, UGT1A7, UGT1A8, UGT1A9, UGT2B15
